Paper: PMC4955246
Gene lists read by software from the paper's tables and supplementary files (Rummagene). Names were converted to human gene symbols, whatever the organism studied; row order is not kept.

Column: 12881_2016_308_MOESM1_ESM.docx-0-Gene
Genes (9): FAT1, PPP1R26, PRKDC, SH2D3A, SLC25A41, SLC26A8, TDRD6, UROD, ZNRF4
